Source: Rummagene, which extracts columns of genes from supplementary tables. Genes are given as human symbols even where the study used another organism, and not in the table's order.

Genes (498): ABCA1, ABL1, ACAN, ACHE, ACTB, ACTG2, ADA2, ADAMTS13, ADAMTS4, ADCY2, ADCYAP1, ADCYAP1R1, ADGRG4, ADRB3, AFP, AGER, AIM2, AKR1B10, AKT2, ALB, ALK, ANG, ANGPT1, ANGPT2, ANXA5, APC, APEX1, APOA1, APOBEC3B, APOE, ARG1, ASCL1, ATG5, ATM, ATP4A, ATRX, AZU1, B3GAT1, B3GAT2, BCAN, BCHE, BCR, BMP6, BRAF, BRCA2, BRS3, C1QBP, C3, C5, C5AR1, CA2, CACNA1E, CALCA, CAMK2G, CAMP, CARTPT, CASR, CCDC25, CCK, CCKBR, CCL2, CCL4L2, CCL5, CCN2, CCNA2, CCND1, CCR2, CCR5, CD274, CD40, CD47, CD69, CDC42, CDH1, CDK4, CDK6, CDKN1A, CDKN1B, CDX2, CEACAM1, CEACAM3, CFH, CGA, CGAS, CGB3, CGB7, CHGA, CHGB, CHIT1, CHST10, CHST3, CLEC2D, CLEC5A, CLEC6A, CNN1, COL1A1, COLEC11, COX6A2, CRP, CSF3, CSPG5, CTLA4, CTNNA1, CTNNB1, CTSC, CTSG, CXCL12, CXCL5, CXCL6, CXCL8, CXCR4, CYBB, CYBC1, CYP19A1, DAXX, DCLK1, DDC, DDIT4, DDR1, DECR1, DEFB1, DEFB103A, DEFB103B, DEFB4A, DEK, DHFR, DHPS, DIO3, DLK1, DLL3, DMBT1, DNASE1, DNASE1L3, DOCK2, DPYSL2, DRD2, ECM1, EGF, EGFR, ELANE, ELAVL4, ELOA, ENG, ENO1, ENO2, EPHA3, EPOR, ERBB2, ERN1, ESR1, EZH2, F12, F3, FBXW7, FCGR2A, FCGR3A, FCGR3B, FERMT3, FEV, FLNA, FN1, FOXM1, FOXP3, FPR2, G6PC3, GAST, GCG, GHR, GHRL, GIPR, GLI2, GNAS, GPR153, GPT, GREM1, GRN, GRP, GRPR, GSDMD, GSK3B, GZMB, H1-10, HABP2, HAPLN1, HAPLN2, HAPLN3, HAPLN4, HAVCR2, HDAC9, HES1, HGF, HLA-B, HMGA1, HMGA2, HMGB1, HOXA5, HP, HRAS, HSP90AA1, HSP90AB1, HSPA4, HTR2B, HTRA1, IFI16, IFNA1, IFNB1, IFNG, IFNGR1, IFNL1, IGF1, IGF1R, IGF2, IL10, IL12A, IL12RB1, IL13, IL15, IL17A, IL17F, IL18, IL1A, IL1B, IL1R1, IL1RN, IL2, IL22, IL23A, IL26, IL36G, IL4, IL4R, IL5, IL6, IL9, ILK, INHBA, INPP5D, INS, INSM1, INTS11, INTS2, INTS5, INTS6, INTS7, IPMK, IRGM, ISL1, ITGA2B, ITGAM, ITGB2, JAGN1, JUND, KCNN3, KDM6A, KIT, KLF2, KLRK1, KRT18, KRT19, KRT20, KRT7, LAIR1, LCT, LGALS13, LGALS3, LGALS3BP, LGR5, LILRA3, LMLN, LRG1, LTA, LTF, LYST, MAFA, MAP3K7, MAPK1, MAPK14, MAPK3, MBOAT4, MDH2, MDK, MEN1, MET, MGMT, MIF, MKI67, MME, MMP2, MMP9, MNX1, MORF4L2, MPI, MPO, MSH6, MSR1, MTA1, MTOR, MUC1, MUC2, MUC4, MUC5AC, MUC6, MUC7, MUTYH, MYL9, NCAM1, NCAN, NCF1, NEUROD1, NEUROG3, NF1, NKX2-1, NKX2-2, NKX6-1, NLRP3, NLRP6, NMB, NMBR, NOS2, NOTCH1, NPSR1, NPY, NRP2, NTS, NTSR1, NTSR2, ODC1, ODF1, OLFM4, OLR1, ONECUT2, OR2K2, ORM1, OTP, OXT, P2RX7, P2RY14, PADI2, PADI4, PALB2, PAX5, PAX6, PAX8, PCOLCE, PCSK2, PDCD1, PDE4A, PDGFRA, PDGFRB, PDX1, PF4, PGD, PGF, PGLYRP1, PGR, PHLDA3, PIK3CA, PIK3CD, PIK3CG, PKM, PKP1, PLAUR, PLCE1, PLG, PNMA2, POMC, POU5F1, PROC, PROM1, PROX1, PROZ, PRTN3, PTCH1, PTEN, PTGS2, PTHLH, PTK2B, PTPN22, PTPRC, PTPRS, PTPRZ1, PTX3, PVALB, RAB27A, RABL6, RAC1, RAC2, RAF1, RARB, RB1, RET, RIPK1, ROMO1, RPS6KB1, RSPO2, S100A11, S100A8, S100A9, S100B, SATB2, SCG2, SCG3, SCGN, SCT, SCTR, SDHAF2, SDHC, SDHD, SELL, SEMA3C, SEMA3F, SERPINA1, SERPINB1, SETD1B, SFTPD, SHH, SIGLEC9, SIRT6, SLAMF1, SLC11A1, SLC18A1, SLC18A2, SLC2A2, SLC32A1, SLC44A2, SLC6A2, SLC6A3, SLC6A4, SLPI, SMAD3, SMAD4, SNAI1, SOCS1, SOD3, SORT1, SOX2, SPINK5, SPINT2, SPRR1B, SRM, SST, SSTR1, SSTR2, SSTR4, SSTR5, STAT4, STX1A, SUN2, SYK, SYNM, SYP, TBK1, TCP1, TEK, TERT, TET1, TET2, TF, TFCP2, TGFA, TGFB1, TGFBI, TGM2, TIMP1, TKT, TLR2, TLR4, TLR9, TNC, TNF, TNFAIP3, TNFRSF11A, TNFRSF1A, TNFSF12, TNFSF13B, TNR, TP53, TP63, TPH1, TPM2, TRAF3IP2, TREM1, TRIM5, TRPM8, TRPV1, TRPV6, TYMS, USP5, VEGFA, VGF, VHL, VIM, VIP, VSTM1, VWF, YWHAG, ZBP1, ZNF410
Column: 41598_2025_88608_MOESM2_ESM.xlsx-Table_S1-NETs_related_genes

Genes (13): ASCL1, CCNA2, DHFR, DLL3, FEV, FOXM1, HAPLN4, MKI67, NCAN, ODC1, TERT, TYMS, VGF
Column: 41598_2025_88608_MOESM2_ESM.xlsx-Table_S2-The_gene_list_of_NETs-related_DEGs

Genes (23): ACHE, ADCY2, ADCYAP1, C3, DDC, DNASE1L3, DRD2, GPR153, IL18, ITGB2, KRT19, MMP9, PCSK2, PIK3CD, PTPRC, PTPRZ1, S100B, SCG2, SLC18A1, SLC18A2, SYNM, TNC, TNFAIP3
Column: 41598_2025_88608_MOESM2_ESM.xlsx-Table_S2-Unnamed_2

Paper: PMC11825912
